Paper: PMC12399410
Gene lists read by software from the paper's tables and supplementary files (Rummagene). Names were converted to human gene symbols, whatever the organism studied; row order is not kept.

Column: EVA-18-e70150-s002.docx-0-Chr
Genes (6): BAG6 C6orf47 CLIC1 GPANK1 MSH5 PRB3
